Paper: PMC10632370
Source: Rummagene, which extracts columns of genes from supplementary tables. Genes are given as human symbols even where the study used another organism, and not in the table's order.

Column: 41467_2023_42975_MOESM23_ESM.xlsx-Heart_Disease-HGNC
Caption: definition of the cardiovascular disease phenotype (Supplementary Note 5, Supplementary Fig. 15, Supplementary Data 16–**21**)  Supplementary Data 21
Genes (400): ANGPTL4, TRNT1, SDHD, XPNPEP3, LRPPRC, NPPA, GAA, NUP155, SLC30A10, NDUFA11, CYP2C8, APOA2, JUP, MRPL3, MRPS22, DSG2, GUCY2D, MYOZ2, PRKN, KCNE2, LDB3, TAPT1, BBS2, SLC40A1, RIT1, SURF1, PRF1, CBS, ALG12, MTO1, GJB2, CSRP3, EDN1, GYS1, CNBP, LEMD2, KAT6B, ACTA1, NOS3, TTN, ADH1C, CHKB, SMAD4, COX10, HCN4, RBCK1, NDUFA10, D2HGDH, SKI, NEXN, AGA, GSN, TNNI3, LPA, IL10, DNAJC19, NF1, CYP2C9, PLIN1, TRPC6, THBD, LPL, COL6A3, TWNK, GJA5, TGFB3, ATP6V1A, SCO2, ITPA, FOXRED1, MGME1, AIP, SMPD1, DMPK, DICER1, GATA4, TNNI2, ACTN2, XYLT1, SPEG, DSC2, ALMS1, SOD2, PSEN1, XYLT2, LPAR6, SELENON, EYA4, RPSA, GTPBP3, MIPEP, MYL3, ETFDH, APOA5, BSCL2, EDNRB, NDUFS8, SGCG, UBR1, ACAD8, RAF1, MYLK2, DTNA, SDHA, FBXL4, MYPN, IDH2, MEF2A, ABCC9, FKBP14, CTSD, CFH, BRAF, PLEC, LDLR, MLYCD, NDUFS4, HPS1, TNNT3, CDH1, SLC25A20, APOC3, TPM3, ERBB2, TFAM, SCN5A, ATPAF2, VCL, ABCA1, KCNH2, NDUFV2, DOLK, LYZ, NDUFA2, YWHAG, MYH7, F5, CTNNA1, CYP2D6, VPS33A, GHR, VCP, PFKM, RAB3GAP2, DLD, KCNH1, SLC22A5, SGCA, FAH, ACADS, COA6, PDGFRB, BOLA3, ECHS1, PRDM16, MYO6, MYBPC3, COQ4, GFM1, COX15, AGK, COA5, RYR1, COL6A2, FGA, ITGB3, CTNNA3, CX3CR1, ANKS6, FIG4, RYR2, CRYAB, COX6B1, MEF2C, TNNC1, MRPL44, EPHX2, CR2, FKRP, APOB, GNAI2, PON1, POPDC1, GMPPB, SUCLA2, FLAD1, PLA2G7, REST, PINK1, IGHMBP2, GNAQ, COL7A1, TRMT5, RBM20, TP53, PPA2, MYBPC1, CBL, MIB1, MTHFR, CPT2, PCCB, SGCD, PGM1, APOE, LIMS2, ELAC2, SYNE2, HRAS, SHOC2, DES, MBL2, HFE, CREB1, SGCB, ELN, FBLN5, ARSB, PDCD1, PMM2, SLC19A2, FLNC, SARDH, NPC1L1, SMARCA4, TPM1, HADH, NEU1, SCO1, NNT, TSFM, LTBP4, TMEM126B, JPH2, CXCL12, NDUFS2, NDUFAF4, MAP2K1, PCSK9, PRKCA, ABCC6, HESX1, GCDH, SERPINE1, FCGR2B, FTO, PPARG, MFN2, MMP1, CLPB, CAV1, CDKN1C, PEX7, SYNE1, ANK1, LIPC, BLM, ZMPSTE24, LRP5, TMEM126A, KLF1, TSC1, POMT1, LAMA4, BMP2, THRA, TTPA, DSP, MYOT, CLN3, VEGFA, APOA1, PNPLA2, FBN1, FXN, NKX2-5, BBS10, OPA1, LDLRAP1, VPS13B, F2, TOR1AIP1, NRAS, FOXC2, GPIHBP1, DCAF8, AUH, CENPE, YME1L1, HADHA, CR1, CACNA1C, OPA3, AGL, LMNB1, MYO18B, XRCC4, NDUFAF1, YARS2, LIAS, PDGFRA, ERBB3, KRAS, GLB1, AGT, SLC25A3, GUSB, HAMP, ACAT1, WT1, POLG, MSH6, DSG1, FKTN, HBA2, DPM3, ANTXR1, GATAD1, NR3C2, COL6A1, LMNA, OCLN, GPD1, PSEN2, CYP2B6, TBX20, TGFB1, ATP7B, CYP11B1, CYP2C19, TERT, COQ2, AGTR1, ALG1, JAG1, FASTKD2, EPG5, ACADVL, CAV3, TRIM37, AARS2, MYH6, PNPLA8, MKKS, IFT172, CD36, TTR, FGFR1, IDUA, SLC25A4, ADRB1, WFS1, TNNT2, COX14, NBAS, PKP2, MYL2, WRN, GBE1, ADCY5, PCCA, GNPTAB, ACTC1, PHYH, TANGO2, CETP, TP63, SCARB1, MPZ, BAG3, COL4A1, MSH3, ACAD9, DYSF, TMEM70, RMND1, TMEM43, B2M, TCAP, PTPN11, ESR1, SOS1, ACE, AGPAT2, PLN, TFR2, KCNJ11, PIGT, DNAJB6, ATAD3A, CYP11B2, IFNG, GFPT1, PRKAG2, ISCU, ETFB, ETFA, CALM1, SUCLG1, HADHB

Column: 41467_2023_42975_MOESM23_ESM.xlsx-Coronary_Artery_Disease-HGNC
Caption: definition of the cardiovascular disease phenotype (Supplementary Note 5, Supplementary Fig. 15, Supplementary Data 16–**21**)  Supplementary Data 21
Genes (271): ANGPTL4, NEUROD1, ACVR1, MTTP, ADH1C, CRYAB, VHL, JUP, TMEM43, DBH, HSD11B1, KCNH2, FOXO1, RUNX2, C3, GLB1, AGT, CASP8, STX11, NSMCE2, MTHFR, F2, GNAQ, PCSK9, LDLRAP1, GHRHR, ADD1, MGP, ITGB3, SCN5A, CYP2C19, IRS2, KCNJ11, HFE, TSC1, PSMB8, NPC1L1, LPL, PPARG, LPIN2, AKT1, LMF1, LMNA, PRF1, PPM1D, SELENON, PLA2G7, NFKB1, CYP19A1, IFT172, FCGR2B, DSP, LCAT, PLEC, TP53, CIDEC, FAM20A, PKP2, ADA2, P2RY12, SH2B3, LRP5, NTRK1, EPHX2, RSPO1, CPT1A, TGFB1, MYBPC3, ACTA2, HNF1B, FBN1, BSCL2, CETP, MFN2, PTPN11, ESCO2, CEP19, DSC2, VEGFA, APOE, WRN, MAPK8IP1, PYGL, ANTXR1, CDH1, AP1S1, NR1H4, F7, AGTR1, PSEN1, CDKN2A, PHKG2, LIPA, MEF2A, MSR1, MYH11, MMP9, HRAS, CAVIN1, BRIP1, KRAS, HP, GCGR, ABCC6, RB1CC1, LPA, FECH, ABCG8, F13A1, GPD1, NOS3, APOA1, MMP2, PNPLA2, AGPAT2, APOC3, THRA, ATAD3A, CFTR, BANF1, SMPD1, CD36, TJP2, ABCG5, WFS1, CYP2D6, NPHS1, FGFR1, CXCL12, REN, SLC20A2, SMARCAL1, PLN, PIK3CA, DSC3, MPO, HNF1A, SERPINE1, RP1, DHFR, MBL2, ALB, CX3CR1, CYP2C8, TTPA, PLIN1, JAK2, ZMPSTE24, GALNT3, PDCD1, MYL2, HNF4A, CALR, VMA12, ENPP1, PHKB, FOXC2, SEC61A1, AKT2, APOA5, HBA2, IRS1, THRB, TAPT1, F12, TNNC1, TDP1, RBP4, NRAS, NF1, ADRB2, LDLR, CBS, GHR, ESR1, ABCC8, FKTN, DHCR7, IFNG, VCP, CACNB2, THBD, DSG1, ANGPTL3, PDGFRB, ABCG2, CIITA, VMA22, PON1, TLL1, GP6, ZNF687, LIPC, LMNB1, ALMS1, FGA, NT5E, LPIN1, FAH, GCLC, MYH7, APOB, MYH9, GJB2, APP, RAD54L, PRKN, PAX4, GCK, SLC67A1, LEP, IGF1, TTR, ABCA1, HCRT, PSEN2, TNFRSF11B, JPH2, BBS10, CAPN10, ADAM10, WT1, SERPINC1, GNAI2, TNNT2, ACE, MCM6, APOA2, GNAS, CTHRC1, EPOR, TNFRSF1A, APTX, GNPTAB, TPM1, DYRK1B, GPIHBP1, MYLK2, NEXN, LRP6, XYLT1, DES, COL3A1, XYLT2, F5, COL4A3, RYR2, F13B, IL10, PPP1R3A, CYP27A1, SCARB1, SLC2A2, ACTC1, ABCC9, JAG1, MME, PTGIS, CAV3, THPO, RAI1, DCAF17, PROC, PITX2, POLD1, FGF23, ITM2B, INSR, CFH, COL7A1, CAV1
